Paper: PMC12697343
Gene lists read by software from the paper's tables and supplementary files (Rummagene). Names were converted to human gene symbols, whatever the organism studied; row order is not kept.

Column: v1.xml-Table_1-Gene
Genes (13): NAF1, SFTPC, RTEL1, DKC1, ZCCHC8, STING1, RPA1, ACD, POT1, PARN, TERT, TINF2, COPA

Column: v1.xml-Table_1-Gene_Product
Genes (10): RTEL1, TINF2, STING1, ZCCHC8, TPP1, PARN, COPA, NHP2, RPA1, POT1
